Gene lists read by software from the paper's tables and supplementary files (Rummagene). Names were converted to human gene symbols, whatever the organism studied; row order is not kept.

Genes (14): ANXA1 CCL28 CXCL10 CXCL11 CXCL5 CXCL9 HCAR3 INSL5 KISS1R LPAR3 P2RY2 PPY SSTR1 SSTR5
Column: 12935_2020_Article_1426.nxml--Gene
Caption: MCODE tool in Cytoscape. It is worth mentioning that one module contained more than **1**  Module mining results of genes associated with the prognosis of pancreatic cancer or other cancersANXA1LPAR3SSTR1SSTR5CXCL5INSL5CXCL10CXCL11CCL28CXCL9HCAR3PPYKISS1RP2RY2

Paper: PMC7382032
